Paper: PMC4906702
Gene lists read by software from the paper's tables and supplementary files (Rummagene). Names were converted to human gene symbols, whatever the organism studied; row order is not kept.

Column: ol-12-01-0544.nxml--Nearby_gene
Caption: (Table III), 9 pairs of antisense lncRNA-mRNA (Table IV) and 45 pairs of lincRNA-mRNA (**Table V**)  Large intergenic noncoding RNA-mRNA and nearby genesABCD3FNDC4ST3GAL5SFTPBMYO1BIKZF2ITGB6PLA2R1MAPKAPK3PLCH1IL1RAPGALNT7SORBS2SLBPSTK32ACXCL14LCA5C8orf4OGNZNF462ANXA1DUSP5MXI1MPPED2AMIGO2ASB7QTRT1TUBA8
Genes (28): OGN, ITGB6, SLBP, ANXA1, PLA2R1, SORBS2, GALNT7, ZNF462, DUSP5, STK32A, MAPKAPK3, QTRT1, TCIM, ASB7, IKZF2, ABCD3, MPPED2, AMIGO2, IL1RAP, FNDC4, SFTPB, LCA5, TUBA8, MXI1, MYO1B, ST3GAL5, CXCL14, PLCH1
